Paper: PMC6354403
Source: Rummagene, which extracts columns of genes from supplementary tables. Genes are given as human symbols even where the study used another organism, and not in the table's order.

Column: 12864_2019_5462_MOESM1_ESM.xlsx-Table_S7-Unnamed_1
Caption: The circRNAs were validated with convergent and divergent primers according to a previous study [**1**]  Table S1. Detailed information of primers used in this study. Table S2. All novel circRNAs detected in granulosa cells. Table S3. Flank intron length statistics. Table S4. Differentially expressed circRNAs (Fold change > 2, q-value < 0.05) in different granulosa cells. Table S5. Gene ontology for host genes of differential expressed circRNAs. Table S6. KEGG pathway for host genes of all differentially expressed circRNAs in three granulosa cells stage. Table S7. Overlapped prediction genes by TargetScan and miRDB. Table S8. Gene ontology of predicted target genes based on circRALGPS2. Table S9. KEGG pathway of predicted target genes based on circRALGPS2. (XLSX 1280 kb)
Genes (490): HIF1A, AQP4, MGAT3, YTHDF2, SLC39A10, EGFLAM, UXS1, YWHAB, ADNP, PPP4R2, LRRFIP2, SLC4A7, FAM8A1, SFPQ, PKN2, PTER, CNOT7, UBE2W, HSPA12A, GCLM, ATP2A2, SRF, INPP4A, PTBP2, BAZ1A, CHST11, SETD7, ZFYVE9, CAMK2G, GAPVD1, CAMSAP2, VDAC1, ZDHHC17, VSTM2A, CLTC, PITX2, RRP15, PLCB1, PTHLH, ITSN2, ZMAT4, TP53BP1, BMAL1, SLC7A11, ATP6V1A, PPM1L, RHEB, RNF166, TENT4A, RBM25, KBTBD8, SIAH1, ZEB1, MEGF11, DIP2B, SIPA1L2, PTPN12, SPTBN1, CD72, RTN1, PTP4A1, SCN2B, CCN2, CRTC1, HTR1E, ZSWIM6, FLRT3, ST6GALNAC3, THOC2, THRB, UBFD1, MCC, SRPK1, PCDH17, FZD4, KLF6, FHL5, CRMP1, TBC1D4, SCHIP1, BTAF1, ELOVL6, PAPPA, ATP8A1, TM9SF2, MYRIP, SET, ASH1L, PDGFD, AEBP2, CHD2, ANP32E, NF1, LCLAT1, PCNX2, H2AZ1, PTPRG, SEMA6A, PDZRN3, MBNL1, PAFAH1B1, LRP6, RAPGEF2, RBPJ, CTDSPL2, BNC2, SNX4, FN1, CAB39, GABRA5, ABCE1, PPP2CA, IMPA2, FBXO34, LARP4B, ZNF704, FIGN, ASPM, CAMSAP1, PAIP2, TSC1, NAA30, PRKCE, PPP2R5C, RAB8A, XYLT1, ARHGAP32, CHD9, ULK2, OSBPL6, MTPN, MAP3K5, TNPO1, GRIN2A, MMP16, STK38, CNTN4, TGFBRAP1, OXR1, GNB4, SAMD13, OAZ1, UBE2N, CRISPLD1, ZNF609, FNBP1L, VASH2, BICD2, CCDC6, LIMA1, VPS26B, KLF9, HEY1, JADE2, TMEM33, NEK6, FBXL20, TIAM1, EPHA5, PHF20L1, YWHAG, RBFOX1, ARF4, MAGI2, POLR3H, FNDC3B, SLBP, SNX18, CIT, CNOT8, CCN1, YAF2, ADCY3, MBD5, HECW1, KPNA3, PLCG1, PLXDC1, CLASP2, PTPN4, ATP2B1, KIF3B, PODXL2, SCN3A, GPX8, CUL2, CDK17, AMOTL2, ANKRD44, SLC4A4, CBLB, PLD1, RAB1A, RALGPS1, VAPB, BRWD3, TMEM168, GREB1L, KLHL4, FBXL3, SP8, ITPR3, MARK1, ARHGEF12, TAF12, ZC3H6, CLINT1, ZRANB1, GLRA2, CBFB, NR4A2, KPNA5, BBX, DYNLT1, GRIA2, TAB2, NRIP1, CSMD1, SLC45A4, LPCAT3, AMMECR1, SH3PXD2A, PHC3, IQSEC3, HIPK3, PHLPP1, SRSF6, AP3M1, FMNL2, DCUN1D1, ADGRB3, YWHAZ, TULP4, NR5A2, ZBTB20, PDE7A, UBE2V1, HAS2, FLRT2, CARMIL1, UBXN2B, BNIP3, ZFAND5, LYST, SLC25A32, WDR47, SCN2A, TRAPPC10, FAM135A, TMEM170B, ADGRL2, PDSS1, STAG2, RNGTT, REV3L, GNAZ, RNF38, CCNT2, STK26, CCR4, ABL2, MYT1L, TPD52L2, PDS5B, PIGG, DDX5, HECA, GXYLT1, SULF1, TRIB2, HMGCR, LGALSL, SCD5, WDFY3, ETV1, MNT, ERC2, HSPA13, SYNC, NEXMIF, MYH10, MSL2, RFX3, PLPPR4, MYO10, BRD3, JPH1, RBBP6, SFRP2, PPP2R2A, TFDP2, MBNL3, SHOC2, PCYT1A, WASL, CREB1, KDM4C, CTNND2, CDC50A, TSHZ3, ANK3, KIAA0930, RNF14, ROCK2, CLCN3, RANBP9, RIMS1, FAM168B, UBE3A, KDELR2, CDK8, TXNRD1, RIMS4, ZNF608, MAMLD1, KAT6B, LUC7L3, AP1G1, PAK3, ETV5, MYH9, GAN, CKAP5, MIGA1, GABPA, BPNT2, GOLGA7, FOXP2, CELF1, CYRIB, MON2, SOCS5, VSNL1, KLHL5, TMX3, BTBD3, PDZD8, DCUN1D3, KIF21B, PIK3R1, PJA2, PCGF3, HMGN2, ABHD2, RAB3C, USP12, LRRTM3, UBL3, B3GALT2, DR1, LIG3, SEC11A, TTLL7, ADRA2A, LIMK2, NRP1, NET1, USP7, TBL1XR1, SACK1D, MAP2K4, CPEB3, AKT3, HSPA5, CDK13, NR6A1, RSBN1, RHBDF1, PTPN2, ANO1, NUTF2, BCOR, USP31, CERT1, MOB4, TAF15, ZFHX3, STRN3, TGFB2, WDR20, BNIP3L, YY1, ATP6V1B2, FUNDC1, GOLPH3, STX2, KDM2B, DOCK4, ANKRD50, TCF12, SNAP91, AKAP11, NRXN1, ZNF385D, MED13L, NCAM2, ARID2, RO60, PABIR2, ITSN1, EPS8, STAG1, TAFA2, KLHL26, RYBP, ELMOD1, FAM199X, CLOCK, HACE1, PAN3, ZNF469, DENND5A, ABCA2, PTPA, CADM1, GDI2, KAT6A, IRS2, ATXN7, VPS4B, CPEB2, NPAS3, KCTD1, EFEMP1, PHC1, WWTR1, OSBPL11, CCNY, NUDCD2, RAP1A, MTCL1, SPEN, ELOA, GPR137C, NSD2, NCOR1, SYT4, GNS, KCNA4, NSUN3, HECTD1, MTMR10, CBLN2, DEK, PPFIA2, RPS6KA5, DNAJC13, ACVR1C, BRPF3, LIMD1, DIXDC1, PFKFB3, WDR48, PHYHIPL, SS18L1, PI4K2B, TMEM181, AMOTL1, ANKRD12, KLF12, SHANK2, CFTR, GLRB, MED13, PCGF5, PRKX, FAM171B, ITGB1, NOL4, ALS2, GAB1, CUL3, MAMDC2, GALNT1, SATB1, U2SURP, SOS1, SDC2, GPR37L1, FBXO45, KCTD15, MYBL1, MAML2, CHIC1, YTHDF3, ITGB6, TRHDE, LCOR, REEP1, VAV3
